Paper: PMC12463091
Source: Rummagene, which extracts columns of genes from supplementary tables. Genes are given as human symbols even where the study used another organism, and not in the table's order.

Column: ADVS-12-e03932-s001.pdf-7-TP53
Genes (7): RBBP7, NFKB1, TFDP1, MAPKAPK3, TNRC6A, TFDP2, TERF1

Column: ADVS-12-e03932-s001.pdf-8-CXCL1
Genes (7): CXCL5, IL6, PF4, CCL20, IL1B, XCL1, VCAM1

Column: ADVS-12-e03932-s001.pdf-8-HMGA2
Genes (5): ATM, BMI1, ANAPC16, CDKN2B, CCNE2
